Paper: PMC9522251
Source: Rummagene, which extracts columns of genes from supplementary tables. Genes are given as human symbols even where the study used another organism, and not in the table's order.

Column: elife-79675-supp2.xlsx-Sheet1-GeneDescription
Caption: Having defined enhancer-like regions (**Supplementary file 2**)  Full list of putative enhancers in adult stem cells defined by ChIP-seq and ATAC-seq analyses.Includes the position in the genome and the identify of the predicted target gene based on proximity to the predicted transcriptional start site
Genes (1701): DIP2B GABRG3 CNBP SPTBN1 CSNK2B DIAPH1 EIF4H NR4A1 MGST3 PDE7A EML3 PTCH1 HCN2 SMCHD1 MSN A4GNT BET1L PLCXD3 HTR4 MTPN TCF15 HDC ORC5 CLINT1 TNXB CIMIP2A ACSS3 STIL ILKAP AGTR1 CCDC83 CNTRL KCTD15 SLC27A2 CDC42BPA MECR NKX2-6 COLEC10 UNK CACNA2D3 INSC SIX6 PI4KA CLPP YEATS4 LHX9 LAMB1 ATRN ZNF142 ANP32A CCDC87 ALDH2 MANEA IRX6 NEK10 SCUBE3 PPY ZBTB41 ARHGAP44 FZD1 MUSK SCLY SLC37A3 DAB2IP RAB11FIP4 ST13 APLNR WDR26 MAP1A LYST VSX2 BEST3 CHRNB3 PI4K2A PITPNC1 DLG1 PIGG PPP3CA IGFALS ERBB4 ZFYVE16 NDUFB4 EFCAB6 AHCYL2 PSME3IP1 CMYA5 ANOS1 ARHGEF6 PM20D2 NAP1L4 GGT7 MMADHC ACLY YTHDF2 PLEKHG1 TEKT3 TLK2 TRPA1 ATG101 VPS13D OTX1 EMX1 ZNF410 SLC8A2 RUNX2 EIF1AD SLC25A25 XPR1 ZUP1 GBE1 ALAS2 HHLA2 ARHGAP6 NUMB NDP LEPROT MAGEA10 UTP14A DESI1 SLC16A14 TCEA1 SDE2 FERD3L NPFFR2 FZD5 GRIK4 DHTKD1 TPPP3 ARR3 ULK2 FBN2 KCNN2 AP3S2 VTI1A NKX2-8 PCDHA5 HTR2C PSG6 PCDHB4 PXDN TMED2 ZNF497 ZNFX1 PPP2R5D CRYAB MOB1B B3GALT1 FAM135A ETS2 PAX5 HTR7 FNDC3A TLE4 DACH1 DDX6 ZFP64 WNT2 ARMC8 ADTRP LPCAT1 ANK1 KIAA0319L COX19 ZNF486 SPR YBX3 GTF3C5 MYH14 PNPLA2 SIX4 NPC2 ST3GAL6 FOXC2 ATF7IP DDHD1 NFYB MAP2K6 HES2 NDUFA9 CAMSAP2 AAK1 NMBR NOL4L PLK4 RHOB RPS9 KCNA3 TACC2 TNIK TWNK BRD7 PALS1 NKX6-1 BIRC3 THADA MOB3A NCKAP5L PARP1 TRIM51 EEF1AKMT2 CSNK1G2 OR4F6 TENM3 PDZRN3 TTC23L SH3GL3 VIRMA SKI DOK6 NCKIPSD MAP3K2 CTSE FAT4 CLIC4 B3GALT9 LRP3 TNNI1 DOK7 SLC15A2 NPR1 PRKAG2 SMAD6 RAB18 HOXB7 ZNF85 VENTX TAOK3 ABCC1 ADCY8 LRFN4 PXMP4 PAK1 ANKRD44 GNAS RNF38 PRDM11 VWDE TACC1 TBX20 PXN CPTP PPEF1 FBRS RTCA SLC6A6 MYRIP DYNLL2 SLC30A1 EGR1 BOLL RNF151 BCL11A SLC23A2 CBY1 SLC6A2 RBM46 IRS1 ZNF106 BEST1 PARD3B SVIL RGS10 EIF5A APOB LDHA TTN GNB4 NRG2 AKAP6 ELMO2 FANCL KCNK3 ZMYM5 ROBO2 ARMC3 SUSD2 OAS2 SPINDOC PTPRG TMED10 CHAC1 USP30 MSH6 CCNYL1 CARMIL1 CLTC DNAJC5 NT5DC3 DHX9 PAK6 OR2A2 GATB CCNC RPL27A MADD NBEA DDR2 MEIS2 TLR7 ARID5B SLC38A12 USP28 MFSD6 DCDC1 ETV3 TSPO LRCH4 NOTCH2 WDHD1 TDRD3 TFPI2 FOXN3 UNC80 TMBIM6 ZMYM1 POU6F1 ALDOC HGD ADAM17 HES5 ARHGEF2 ACACA RAB3GAP2 SHF PRDM1 ANKS6 FAM90A7 PHYHD1 CERT1 CHST1 SART3 PTPN23 TARDBP EGR3 DEGS2 FRMPD2 ZDHHC17 DENND1A TM7SF3 MYO3A TLL1 CACNA1S C2CD2 DPP6 MIB1 SIX1 ODAD1 SCRT1 CLRN2 CPNE8 RNF185 NUP85 ATP2A2 SYT1 EPHA6 PGBD4 DESI2 CHRM3 ASPG ENO1 SVOPL LRRC4 RAB2A NKX2-1 PAH SLC45A4 TSFM ZDBF2 PCDH1 PI4K2B LGSN UNC13A CASP3 TMEM225 IFT38 TMEM132B CTNNB1 GNG7 TMEM231 SPEN UNCX TLCD2 CITED2 SLC26A6 CHD2 CALHM3 GYS1 MFSD8 SRGAP1 PCLO SORBS2 ZDHHC14 FTH1 PHTF2 DRC2 CEP43 ABHD4 CACNA1B SLC22A5 SLC2A8 FLCN HDHD5 DNM1 FGFRL1 SCFD1 HOXB1 LGR4 CNOT6 SOX21 ADRA1B GRIN3A CCDC92 GIGYF2 SMG5 ITPR1 MAPKBP1 LRP1 UXS1 ELFN2 KIR3DL2 ERCC6 ERBIN MBNL2 PRDM13 KCNB2 GRAMD1B CTCF SLC10A2 FYCO1 MRAS CDC25C NUP107 TAF6 PRELID2 DPEP2 HGSNAT MYO1D FKBP15 MLXIP PRKG1 MLST8 MFSD2A FHIP1A SETD5 ALX4 TIGD1 COL4A6 LARP1 DBP GALNTL6 HIVEP2 GLI2 SGPP1 ISLR2 ZDHHC11 PTPRZ1 ANK3 ZNF362 MME BLTP1 TMEM132D ZBTB46 AKIP1 PMFBP1 GOLGA4 TRAF3 USP47 NCALD MECOM AMN MAB21L4 LRIG2 PTK7 ZMAT4 VCAN TEAD3 MYOD1 DISP1 TECPR2 NUDT17 PUDP CLASRP NDRG4 SAMHD1 DNAH5 RORA ARHGEF1 EFCAB10 UNC5B CUL9 FOXK1 TLN1 CHFR PRR5-ARHGAP8 COL11A2 CBFA2T3 NACC2 STUM USP6NL DMRTA1 HEY2 PCDHA7 ZNF551 PGRMC2 TMX3 STON2 CELF3 LRBA EYA1 TCAF2 ARX TRAF6 SLC16A9 SHISAL2B RPL10 MDGA1 HCN1 NEXMIF TFAP2A RNF150 PLEC DNAH9 YBX2 SIGIRR DDX17 ABCG2 TTPAL POLH FURIN CDK13 KLHL28 PIGO BCS1L MAP2K1 PTPRF RHOA UPB1 PPAN SNAI2 CHRNA4 LRP4 PTPRO ACSL5 HSPA8 LRRC74A KMT2C PAX4 TRMT6 DMAP1 FANCB OVOL1 FLI1 LDB3 AJM1 B3GLCT TRIM9 CAD OVCH2 ATXN1 DGKI RAB9B CCDC91 FSCN2 HNF4G HSP90AA1 ANKAR SMAD4 PHC3 A4GALT SIM2 ANKRD40 SCAI ADCY4 ERMP1 GRIA1 PPCS PCYT2 FAM78B LRRC24 SARDH SIRT1 KRABD2 ZNF341 CDC50B ACSBG2 ZFHX3 ACTN1 PCCA FMO2 DLX1 TUBB4B GLRA3 PDE1C CCPG1 COG5 SMTN USP32 USP45 WIF1 CILK1 TBX2 EIF2AK4 SPSB4 CACNA1A KCNH7 CHST4 TSPAN9 RPL7 KIF27 MED16 POLE ACTB NR2F1 RBPMS ZFTRAF1 THRA LYPD2 METTL6 NKX2-5 CELF5 RPL36A-HNRNPH2 SLC4A5 SLC45A1 FOXD4 TRIO LMX1A PUM2 MIB2 PHAX SLC2A4 KIF21B CBX4 RAPH1 MAST1 CSRNP2 JAG1 EDF1 NOTUM QPCT ADSS2 RREB1 EFHC1 TEX2 MCU PROX1 OSBPL2 AKT3 ZBED5 TPRN GRAMD1C POU3F4 ZFAND4 ENTPD7 CASKIN1 EDRF1 SLC4A10 ANK2 PPP1R3D TRIM65 FOS ZYG11A IQSEC3 CTNNA2 MX2 CCDC77 DAG1 LRRIQ3 SRMS OGT LHX6 PPARG SLC38A9 CFAP44 NPHS1 PLEKHG6 CELSR2 ISL2 TIPE3 NDRG3 TEF RAC1 DVL2 ZNF281 CYP2R1 CCDC88A TMEM143 NFIL3 STOM TRAT1 MPDZ GNPAT ZC3H6 TASOR COX7A2 FLOT2 WDR37 AGAP3 POLG GAPDH TEX47 SLC24A5 IQSEC1 GNAL UMPS PGD TRPC5 COL4A2 RPS8 CLEC4A ARRDC2 SKIC3 TEP1 SLIT1 ADGRE5 FST LRP10 POLD1 IKZF3 RNF213 CBS KICS2 UBAP1 ZNF525 TMA16 DOT1L H2AC1 MVK HOXC12 TSNAXIP1 SLC16A4 NPY2R BSX PIH1D1 TMEM87B TMPO RNF11 NR2E3 GPN2 PCDHGA10 SALL4 SLC18A2 SEC14L5 PLAC8L1 CAPN9 RBMS1 MFGE8 H2AJ CUL1 HCCS MYL9 RDX PCDH11X NWD2 CDK17 NOA1 LIMD1 ZFAT ATP2A1 SPARCL1 TBC1D23 JMJD4 GMIP SOX14 RAPGEF2 CYP2B6 TADA3 ZDHHC5 MERTK RASSF1 LMNB1 QARS1 DYNLL1 HMGB2 NNT NLK CNPY3 GLRX5 NCAM1 CDIP1 ZNF285 CIMAP1A PPP1R8 AGPAT5 TNS2 LRIG3 TFAP4 DPY30 SCN5A KCNB1 SLC6A5 L3MBTL3 SYT5 MAP4K3 DPY19L3 HNRNPA2B1 CHD9 TLX3 TTC6 SLC17A7 ASB2 BIRC2 SOX2 MGLL YPEL3 TBC1D30 DUSP16 NGEF EVX1 PARK7 TBC1D22B ABCC4 MSX1 ADA ACO2 TRAF2 ZNF45 ZIC2 TSPAN3 KLHL13 EIF4E2 UQCRH FLT3 DYRK1A RBM45 NOSTRIN RGS3 HDAC4 LHFPL2 WDR36 SLC39A11 GPR183 EPM2AIP1 CHRM2 CEACAM5 GIN1 MIOS ICAM5 C2CD5 CCP110 RPL6 CCNI HOXA10 KIF19 PRC1 ATP1A2 UNC79 PDCD6 BAZ2B ZFAND5 PPP2R3A CCNT2 SUN1 ARL3 MYCBP2 SUV39H1 FETUB LCK FBXL7 MXRA5 ROR1 PCDH9 PCDHA10 RBBP4 AZIN1 ATP2B3 PLG PLCB4 DDX11 CHL1 PRIM1 LAMA5 CCDC181 RBBP7 C22orf23 MTSS2 PPP4R1 GGT1 TULP3 FASTKD3 SEMA5B DRGX INPPL1 CERK PLXNA1 MIER3 VPS13B TNPO1 GLTP LASP1 PDE9A ALDH1L2 DTX2 ADAM9 PUM1 AGXT2 HOXA9 CAND2 SSBP3 BCL11B CENPS-CORT LRRC40 DLL4 DOK4 MEOX1 NME2 FAM76A SLC28A3 AIFM1 CDC42SE2 PKNOX2 HMCES TRAF5 CLN3 SPPL2B DUSP10 B3GNT5 UPRT RPL37A ID1 TENT5C CNTNAP5 KLF4 PRKCI CAPN15 ZSWIM6 NEO1 GLIS3 CCDC177 FBLN1 RAB26 LEF1 UMOD BAHD1 PIGB BCAS3 ARHGAP15 TSPOAP1 XPC ARIH1 NF1 LRRC4B TNNT2 ADRA1A MYH7 A1CF ABCF3 VAMP3 CSF1 WNT4 CLCN1 METTL21A IPMK CTSC TIGD4 KCNT1 RGS4 CCDC40 GAS2L1 NIPAL2 RGS22 SPRYD7 ST18 LIN54 LRMDA SETMAR ATP13A5 OTP PLK1 KCNMA1 LAMC1 NGFR ZMYM6 NSD2 CALM2 TMEM120A NR2E1 LIMA1 SOAT1 ARHGAP24 SH3TC2 ORC1 DIAPH2 FEZ1 SMAD9 SOD1 H2AC20 EFHC2 OR2C1 GABRP ACP7 CFL1 FERMT2 CHRNA3 PTEN ANKRD28 WDR46 SLC39A1 TMEM196 LHX2 THAP12 GHSR OPRK1 INPP1 RING1 TOGARAM1 MACROD2 U2AF1 SSTR5 UBR4 MARCHF10 HSP90B1 FAT1 HSDL2 HYCC1 ENPEP ITGA8 LMO3 MGAT2 OTOG WAPL KCNH8 HIP1 VARS1 PAQR3 METTL22 MMP2 IRX2 PELI2 SPAG17 ATP5F1A HTATIP2 CFAP92 CORIN ANKRD29 SQSTM1 XRRA1 GALE WDFY4 HECA LMNB2 DAD1 CIC MYO15A EBF1 SHANK2 HADH HOXA7 IGSF9 GGCT KIF13B NAV2 RTL1 SNX25 TTC3 ANO7 MALSU1 KDM3B GFRA1 UNC5A SESN1 NFIB UBR2 SCAPER REXO1 ACOX1 PCDH11Y ZNF862 ATOH8 KIF15 ELAPOR2 FBP1 SLC43A3 DNAJC5B DPH7 ARFIP2 WDR38 CKAP5 MIPEP SYP ESYT2 PCDHGA12 DMRT1 PRTFDC1 LUZP1 NPSR1 PRKG2 NEUROD1 FBXW10 FEZF1 ALX1 TUBA3D LRP11 TMEM132C PKD2L1 CFAP100 ZBED8 PCNX3 TDG MCM10 PTCHD4 MAP3K15 HHAT GRK6 LRRC14 HIVEP3 CHID1 DNAH10 OR51B5 HK2 VCL RAB7A KCNN3 NPTN ZBED1 DSCAML1 DOCK9 TRHR BPI ATP2B1 ATP10B SP5 PSMC5 SHB GSK3B INSM2 ETV4 ZNF91 GPR155 LRP6 KY MAP4 BARHL2 C7orf57 KIAA1671 TTLL7 SDHC NAA10 TPT1 TCTN3 DYNLRB2 MFHAS1 DZANK1 TENT5D KIAA1217 TRIM48 LMO4 RALGPS2 RPS6KA3 PRDM8 HPS1 SHBG CD82 RRAGD GALNT1 COQ5 CCKAR MAP3K3 CPLX1 SFR1 DUOX1 KCP FHL3 NTMT1 NR1I2 ASIC2 G3BP1 PLCE1 CDC42BPG RBPJ LARP7 DCDC2C B3GNT3 ADGRL3 SP3 ELMO1 ARL6IP1 TRPC3 SIRPD SEMA5A RASGRF1 CTBP2 RRAD FZD4 BCL7A TTLL10 DRC1 CREB3L1 ALDH3A2 THNSL1 CDC50A DAPK3 CBARP TUT7 GALK2 ABCB4 OR6B3 GALNT10 PAK4 PRDM14 SART1 TIA1 CD63 RICTOR RPS24 PKM ELAVL4 ADD1 CRY1 PSAP MOCOS ATP10A HOXA1 CLIP1 TMC5 GATA3 NRAP PTPN9 ZBED11 TARS1 NLGN1 FGFR2 MSC PANX2 TSKU GBA2 LOC102724197 CA6 PGS1 TRAF4 AAGAB DST NECTIN3 OPLAH SYNE1 HMX1 CHD1L GALR2 PHKA2 TSHZ2 NLRP11 ROBO3 PPFIA2 KEAP1 SSNA1 DLL1 IFI30 KIFC3 SPATA31H1 PI15 SP8 CALU ELF5 SPINK6 SLC44A2 DNAH3 RGS17 IFT172 SMIM15 ACVR2A OR51C1 TSGA10 COCH KIF26B ZFPM2 RFK DAPK1 NKX1-1 FOXRED1 XPNPEP1 TRAF1 UBR3 NGLY1 CD109 POU4F3 SPMIP1 ZNF793 RBM22 ANKRD13C TRPM3 ZSCAN30 CCNI2 RBM48 UROS RIIAD1 ITPKB UROD PLEKHF2 SLC4A1 SCAND3 PTGES3 CEP128 NAV3 SLCO2A1 TIAL1 CYP20A1 GNAO1 RTP3 PLSCR3 SPDEF ALDH7A1 PI4KB KDM5C DMRTC2 EAF1 SRP54 EP300 PRKAG1 PIM1 MAPK14 ZNF385B RINT1 IKZF1 ABI3BP CCDC73 EPHX1 GCM2 CCDC61 SP110 TACR3 TG CGAS PDE4D ARMC2 METTL24 SLC4A11 TMEM132E POGK ARHGEF26 MFN2 CASP1 FGFR3 ELOVL4 ERVV-2 ARG1 RHBDL2 SMARCAL1 SCAP PROM2 SLC12A8 CAMK1D MAPK3 PDE2A GLI3 TRIM62 NFIA CORO7-PAM16 MYC ONECUT1 SRCAP CRHR1 ADRB2 MCPH1 PNMA8A EML1 RAB3C CACNA2D1 NOG SPO11 USP34 ZMIZ2 SPAG9 FANK1 UMAD1 SLC18A3 CASZ1 IGSF10 DENND4A PLA2G4E MEPE MRPL36 ALG9 IRF4 GPR139 CUL3 ATL1 SPAG6 UMODL1 OSTF1 CFAP90 TNS1 DSCAM MXI1 MTNR1A CNOT7 POLE2 COG8 FKRP SYTL4 MANSC1 METTL4 TNRC18 SLC8A3 CEBPZ ACTG1 TRPM2 RXFP1 SPRING1 SPATA18 MTSS1 PTPN13 PHRF1 ZDHHC9 ERG ACADS DOLK FEM1C AVIL SCIN KCNC1 CCDC178 CLASP1 SVOP HMCN2 ISG20L2 MAP3K19 ZNF333 GFI1 TNS4 H4C15 TTC1 STK38L ATF2 MARK3 SRP9 NUBP2 CLSTN1 ZEB1 SRGAP2C AXIN1 EVA1C HPGDS PHOX2A WSB2 UAP1L1 ZCCHC7 CROCC HOXC9 PDCD4 PECAM1 PLCG1 ARHGAP20 TBL3 FAM149A PPP1R3B GLIPR2 CTBP1 PIF1 TIGD6 LINGO4 EIF4G3 CSF1R CALM3 GOLGA8M RBFOX1 JMJD6 ATP11A CPEB2 NCAPD3 CTNND2 VAV2 RNASEH1 SNX12 ZIC3 UBB DIRAS2 MTAP ADCY1 ITSN1 NAGS CLSTN2 CCNT1 KRAS ZNF816 CTSF GGA3 SNX33 SH3D19 MED4 KLC1 RAD54L JPH1 TOR1AIP1 FOXG1 FNBP1 SF1 CNGA3 TRAPPC4 FGD4 MAGI1 TP63 PNCK CNP CCNG2 GPN1 TBCD MAB21L1 SAMD12 POU3F2 NKX2-4 COL6A6 SYT15 FCAMR CNOT1 ATP1B1 TEX10 MIX23 MST1 ZC3HAV1 CHRNA7 NDUFAF6 TCF4 NCOR1 LRP12 SLC17A6 ASAH1 LCOR GFER ZNF596 NCK2 ARHGAP26 FLRT2 PAX6 SHD ADCY7 CPT1B PLAC8 KAT6A ADCYAP1R1 ZNF384 ASB3 PRKAR2A SHOC1 HMCN1 NCLN CCNG1 YARS1 ESRP1 SIX3 DSTYK ISLR LAMA2 ZKSCAN1 GLIPR1L1 BTAF1 TBC1D9B MACO1 FGFR1 ABCC5 PDE6B HOXD3 ARHGAP5 SHANK3 RNF220 FLNA MYO6 DPM3 KCTD16 CARD11 SLC22A2 ZFP36L2 CEP290 TRIM13 PTPRD SLC17A5 FOXJ1 PITX3 PBX2 STX3 IQCJ-SCHIP1 NME9 GHITM CELSR3 JPH3 HOOK3 CDON AHR PCK1 MRPL39 ASIC1 ARID3A ABLIM3 ANKFN1 NMUR2 GRHPR MEX3B TMEM38A SHOC2 MIIP BRAF ATP1A3 PRMT1 BEAN1 COL28A1 CPNE4 XRCC2 ZNF600 CABP4 RASGRP1 TGFA SLC30A3 DHDH SLC12A5 GATA6 SH3GL1 NYNRIN CARS2 RPL3 ALX3 SOX5 BLTP3A TEC FYN CDK15 USP8 IRX4 SLC13A2 SNX13 AMMECR1L SWI5 ACVR1 ALDH5A1 SLC25A2 BHLHE22 GYG1 GPR179 PTF1A ZNF608 RNF40 IARS2 NAB1 HPRT1 ACTL7A DCX CELSR1 HOXA4 TIMM17B CACNG5 NPR2 SLITRK1 RNF126 TMIGD1 CIMIP7 PDZRN4 ZNF280B SOCS7 SNAP47 PAQR4 FOXO4 UBR5 RAB8A SCYL2 SMAD2 PHACTR4 MVP PDE1B CFAP57 MORN4 MFSD11 ROBO1 FLNB ULK1 RHAG NDUFS3 TRIM29 DMAC2 ARHGEF7 LMO1 TENT5A SANBR GCNT3 KIRREL3 ABCB1 ATXN1L P4HA1 ZNF518B TUBA1A CENPB ENAH EPB41 RXRA MAP3K5 MAPKAPK2 WNT16 SLC2A4RG HIF1A ABCA8 VANGL1 AFDN MUC5AC AGL ARL8B MINDY3 SULT1C4 ADGRG4 FBXO30 PYGM NUTF2 GUCY2F GPM6B YME1L1 WDR82

Column: elife-79675.nxml--Gene
Caption: splicing, including homologs of lectin, ankyrins, and dystonin (Figure 1I, Figure 1—figure supplement 1B, **Table 1**)  Genes with more than 100 transcript isoformsTMEM25CLEC18BANK2GABPB2PACRGANK3DST
Genes (7): TMEM25 CLEC18B PACRG ANK2 GABPB2 DST ANK3
